Paper: PMC12445039
Source: Rummagene, which extracts columns of genes from supplementary tables. Genes are given as human symbols even where the study used another organism, and not in the table's order.

Column: 12863_2025_1360_MOESM1_ESM.xlsx-Supplementary_Table_7-ensg
Genes (38): LRRC55, MPEG1, OR10AG1, OR4A16, OR5AP2, OR5AR1, OR5AS1, OR5D14, OR5D16, OR5D18, OR5F1, OR5I1, OR5J2, OR5L2, OR5M1, OR5M10, OR5M11, OR5M3, OR5M8, OR5M9, OR5T1, OR5T2, OR5T3, OR5W2, OR8H1, OR8H2, OR8H3, OR8I2, OR8J1, OR8J3, OR8K1, OR8K5, OR8U1, OR9G1, OR9G4, PRG2, SLC43A3, TRIM51

Column: 12863_2025_1360_MOESM1_ESM.xlsx-Supplementary_Table_7-symbol; 12863_2025_1360_MOESM1_ESM.xlsx-Supplementary_Table_7-HUGO
Genes (41): LRRC55, MPEG1, OR10AG1, OR4A16, OR5AP2, OR5AR1, OR5AS1, OR5D14, OR5D16, OR5D18, OR5F1, OR5I1, OR5J2, OR5L1, OR5L2, OR5M1, OR5M10, OR5M11, OR5M3, OR5M8, OR5M9, OR5T1, OR5T2, OR5T3, OR5W2, OR8H1, OR8H2, OR8H3, OR8I2, OR8J1, OR8J3, OR8K1, OR8K3, OR8K5, OR8U1, OR8U3, OR9G1, OR9G4, PRG2, SLC43A3, TRIM51

Column: 12863_2025_1360_MOESM1_ESM.xlsx-Supplementary_Table_8-genes
Genes (20): APLNR, FAM111B, GLYAT, LRRC55, MPEG1, OR10AG1, OR4A16, OR5AK2, OR5AP2, OR5M1, OR5M10, OR5M11, OR5M8, OR8H3, OR8J3, OR8K5, OR9G1, OR9G4, TRIM48, TRIM51
